Source: Rummagene, which extracts columns of genes from supplementary tables. Genes are given as human symbols even where the study used another organism, and not in the table's order.

Genes (12): PROM1 SOX2 DLG4 DCX SLC1A3 MBP VAMP2 MYC VIM GJA1 SYN1 HOMER1
Column: mmc1.pdf-0-Antigen

Genes (12): PTEN VIM GFAP TP53 PROM1 NF1 GLS MBP MAP2 MKI67 DCX SNAI1
Column: mmc1.pdf-3-Gene

Paper: PMC12410359
